Paper: PMC4720428
Source: Rummagene, which extracts columns of genes from supplementary tables. Genes are given as human symbols even where the study used another organism, and not in the table's order.

Column: pone.0147240.s006.docx-0-Target_gene
Caption: provide a better understanding of the nature of Oct4/Sox2 interactions at different target genes (**S1 Table**)  Differentially spaced Oct4 and Sox2-binding sites for target genes.(DOCX)  Click here for additional data file
Genes (12): BHLHE22, FOXD3, HOXB1, NKX2-1, SHC3, SOX5, SPIC, SYNPR, TBX5, TLE3, USP44, ZFHX3
